Paper: PMC8955273
Gene lists read by software from the paper's tables and supplementary files (Rummagene). Names were converted to human gene symbols, whatever the organism studied; row order is not kept.

Column: jpm-12-00453.nxml--Unnamed_0
Caption: the SCLC dataset, only STK11 appeared to reach statistical significance in the survival analysis (**Table 4**)  Overall patient survival status in the TCGA lung cancer datasetsGeneABL1CDKN2ACTNNB1ERBB2IDH2KITNRASPIK3CAPTENRB1SMAD4STK11TP53
Genes (13): ABL1 CDKN2A CTNNB1 ERBB2 IDH2 KIT NRAS PIK3CA PTEN RB1 SMAD4 STK11 TP53
